Paper: PMC12468389
Gene lists read by software from the paper's tables and supplementary files (Rummagene). Names were converted to human gene symbols, whatever the organism studied; row order is not kept.

Column: cimb-47-00699.nxml-Table_1-Gene_Symbol
Genes (10): GREM1 H3C2 CLEC14A ERG DIPK1C H2AC18 NPR1 OVCH2 EPHA7 S100A16

Column: cimb-47-00699.nxml-Table_4-Target_Symbol
Genes (10): EGFR TP53 CD40LG PTGS2 PIK3CA AKT1 IL6 PIK3CB PIK3CD TNF
